Gene lists read by software from the paper's tables and supplementary files (Rummagene). Names were converted to human gene symbols, whatever the organism studied; row order is not kept.

Genes (36): TFG, ROR1, ZMAT4, HTRA1, SCD5, FLT1, DAD1, OSBPL2, BACH2, PHF21A, ZNF521, ARHGEF7, ETV6, STXBP6, GAS7, WASHC1, MEIS2, MN1, STK32C, ASCC1, LSAMP, WEE1, ASXL1, RERE, FGFR2, PFKP, NOVA1, PTPRZ1, SMARCA4, ZBTB20, ST7, ZMYND11, LAMTOR4, RASSF2, SPTAN1, PRKCZ
Column: Table1.XLS-ST2-Gene1
Caption: reads increases, the recovery rate by soapFuse and fusionMap decreases (Figure S1, Tables S9, **S10**)  The correlation of verified fusions and supporting reads in soapFuse  Click here for additional data file

Genes (38): ANKRD24, CLIP2, DOCK1, ACOT7, ZNF423, CSTPP1, PATZ1, PLCG1, ATE1, NELL1, SNX14, CDK14, CDC16, NTRK2, MYH1, RFTN1, LSAMP, AMPH, SLC1A2, SMIM24, AATF, TBC1D22A, LHFPL6, SRXN1, ZNF254, VCL, ZNF596, DDX5, METTL24, MET, HNF4G, INPP5A, SRPK2, PDE11A, GDAP1L1, TCF12, PTPRD, C1QTNF9
Column: Table1.XLS-ST2-Gene2

Genes (106): ZNF197, MAP3K3, SFTPA2, UBR4, EML4, TNFSF11, CEP112, FARP2, KMT2C, TGFB1, SHISA5, RBM14, RAD51C, MGAT5, TSFM, SLC26A11, NALF1, SLC34A2, SPTLC3, ST7, LANCL2, MAN1A2, MED13L, GPC6, VPS29, SPAG6, NTRK3, SCAF11, PTPRZ1, UBE2E1, TACC3, MTAP, OGDH, MID1, LZTR1, FBXO2, RIBC1, CLCN6, CELA1, RAB21, KIF5B, ZC3H11A, PLAGL2, MKRN1, URI1, FGFR2, MAST4, PECAM1, NTRK2, SNTG1, RXRA, XRCC1, NMRK2, SRSF4, PTN, MBIP, CBX3, VHL, TMEM178B, ZMIZ1, GPR162, IL1RAP, TTC19, DENND5B, TPM3, TXNRD1, TCF7L1, CPNE5, PPARG, SLC6A8, KRAS, PODXL, ATP23, SYMPK, BRAF, RUFY1, NFATC3, SLC16A7, TTLL11, PRKCE, YAP1, SCUBE2, PFKP, PAX3, SH3GL1, SBF2, NDUFAF6, HYOU1, UTRN, SIPA1L3, QKI, CLPSL1, TRMT11, MRPS28, RNF130, PLA2G6, MLH1, ZFYVE9, MYO10, TPT1, ROS1, KCNC2, SERP2, DYNLT4, VEZT, RET
Column: Table1.XLS-ST3-gene1

Genes (106): CBL, EDA, DNM2, MAP4K3, NEK6, AGK, CHMP2B, BRAF, CCM2, MAML3, CCDC32, ATP13A2, MAL, CDK17, CD74, FGF3, MUCL1, CDK4, DGKI, ANXA6, OS9, LHFPL6, NCOA4, IFT80, RET, HNMT, MIER2, LSM14A, BCAS3, ASCC3, NECTIN2, BRPF3, CCDC39, FRS2, HUWE1, COG3, BRWD1, CRYBB1, CD81, B4GALNT3, BCR, ADAR, FIBCD1, CTDSP2, APEH, MAMLD1, TPD52L1, KIF1B, RASSF7, SLC6A20, REN, MAOA, GRIP1, MET, BGN, ROS1, ARHGEF16, PDGFRA, AXL, AADAT, CPNE2, ATPAF2, CHAF1A, DNAH11, CMBL, CREB3L2, DTNB, MARCHF6, SAE1, HCK, ADGRD1, RNF213, CORO1C, TMEM178B, ASPH, CGA, FTL, KIF5B, GABRA3, ETV6, AHCYL2, FRMD4A, SNRNP40, POU2AF3, APLP2, FGF12, CHGB, SIRAL1, PITPNA, NTRK2, AP2A2, BIN2, CTTNBP2, CIT, NACC2, FGFR3, MAP3K3, IGSF3, ALK, CCDC6, BRK1, CDH13, GLTP, MAT1A, ERBIN, COL4A1
Column: Table1.XLS-ST3-gene2

Genes (38): DNM3, PPFIA1, ANO6, KANSL1, EXOC7, MPZL2, MACF1, RAB6A, TBC1D9, QKI, GRB2, GRAP2, LRP5, SCGB2A2, TADA2A, ACACA, FAM168A, LINS1, MCFD2, CDH1, ACSF3, MYEOV, NDUFC2, PTEN, BTN3A2, LRRC63, NXPH1, TOM1L2, RB1, P2RY6, BANP, ASTN2, TMEM8B, CREB1, WDR25, CD3D, GOLM1, EFHC1
Column: Table1.XLS-ST7-Gene1

Genes (31): PLCE1, B9D1, SF3A3, EXOC2, CRISPLD2, DDX11, METTL13, SLC25A19, ARL17A, FASTKD1, PACRG, UCP2, AP3B1, CHODL, MLEC, GRIA3, FCHSD2, WDR70, ZNF761, PPFIA1, EML1, CDR2L, CDH3, BTN3A3, MYO7A, ENOX1, HSD17B4, ITGB5, BECN1, TOM1L2, SEPTIN7
Column: Table1.XLS-ST7-Gene2

Genes (13): SETD1A, MIPEP, VPS8, TMPRSS2, TMEFF2, SLC45A3, RBM47, TFG, CEP85, PRPH2, ZNF37A, PLPP1, PPP2R1A
Column: Table1.XLS-ST8-Gene1

Genes (16): ERG, NEDD4L, ADGRG7, EPB41L1, SHISA5, DTWD2, MICAL2, FBXL14, BCL2L13, ARHGAP35, CEP85, ETV1, H6PD, FOXP1, ABCC4, GPX3
Column: Table1.XLS-ST8-Gene2

Paper: PMC5627533
